Paper: PMC11740287
Gene lists read by software from the paper's tables and supplementary files (Rummagene). Names were converted to human gene symbols, whatever the organism studied; row order is not kept.

Column: JMV-97-e70168-s001.pdf-1-Unnamed_2
Genes (30): ACO2, ACOT7, ACTN1, AHNAK, B2M, C1QBP, CCNT1, CCNT2, CHORDC1, CPSF7, CSNK2A1, CSNK2A2, CSNK2B, CTTN, DDX42, EIF3I, FTH1, FTL, HDGF, HNRNPU, IBA57, KHDRBS1, PAICS, PARP1, PDIA4, RCC1, SERBP1, SYNCRIP, THRAP3, USP7
